Paper: PMC12352887
Gene lists read by software from the paper's tables and supplementary files (Rummagene). Names were converted to human gene symbols, whatever the organism studied; row order is not kept.

Column: jci-135-191256-s129.xls-Fig_1A-Gene
Genes (14): ASXL1, BCOR, CBL, DNMT3A, GNAS, IDH1, IDH2, JAK2, PPM1D, SF3B1, TET2, TP53, U2AF2, ZRSR2

Column: jci-135-191256-s129.xls-Fig_1B-Gene; jci-135-191256-s129.xls-Fig_1C_D-Gene; jci-135-191256-s129.xls-Fig_2G-Gene
Genes (16): ASXL1, BCOR, CBL, CHEK2, DNMT3A, GNAS, IDH2, JAK2, PPM1D, SF3B1, SRSF2, TET2, TP53, U2AF1, U2AF2, ZRSR2

Column: jci-135-191256-s129.xls-Fig_2A-Gene
Genes (12): ASXL1, DNMT3A, GNAS, GNB1, IDH1, JAK2, PPM1D, SF3B1, SRSF2, TET2, TP53, U2AF1

Column: jci-135-191256-s129.xls-Fig_2B-Gene
Genes (7): DNMT3A, GNAS, IDH1, JAK2, PPM1D, SF3B1, TET2

Column: jci-135-191256-s129.xls-Fig_2E-Gene
Genes (15): ASXL1, BCOR, CHEK2, DNMT3A, GNAS, IDH2, JAK2, PPM1D, SF3B1, SRSF2, TET2, TP53, U2AF1, U2AF2, ZRSR2

Column: jci-135-191256-s129.xls-Fig_2F-Gene
Genes (12): ASXL1, BCOR, CBL, DNMT3A, GNAS, IDH1, IDH2, JAK2, PPM1D, TET2, TP53, ZRSR2

Column: jci-135-191256-s129.xls-All_Mutation_Data-Gene
Genes (17): ASXL1, BCOR, CBL, CHEK2, DNMT3A, GNAS, IDH1, IDH2, JAK2, PPM1D, SF3B1, SRSF2, TET2, TP53, U2AF1, U2AF2, ZRSR2
